Source: Rummagene, which extracts columns of genes from supplementary tables. Genes are given as human symbols even where the study used another organism, and not in the table's order.

Genes (1626): LCAT, PBX1, AMH, SBSN, BZW2, KRT80, PLCXD3, EIF4A1, ATP2C1, GSTO1, FGD5, EPHA4, CFL1, PDK1, PARP9, ARHGAP42, DNAJB13, TNS2, PCOLCE, BTN2A2, SNN, RECK, SLC39A8, AKR1B10, AOC3, CXCL3, IGSF8, PRUNE2, TP53INP1, ZGLP1, MICAL3, TRIM45, EBP, AFAP1L1, GPCPD1, PKDCC, CHAC2, PDCL3, SLC30A10, CENPP, CABLES1, KLF6, ABCA1, SLC5A3, FABP3, CCND1, ACBD3, AKR1B1, EPDR1, VNN2, S100A4, SLC9D1, FIBIN, ST7, SEC11C, HK2, DMKN, MELTF, CHST3, NEXN, PI3, LDLR, POLR1G, TSPYL4, E2F7, VTN, SLC25A27, GPR161, LAMA4, KPNA4, PPP1R12B, DDB2, SLC38A12, RPS29, ENG, PRDM5, ZNF853, NEFH, MCPH1, TCP11L2, FZD5, FANCC, ZC3H12A, FRMPD4, DMTN, WTAP, PDGFRB, HAS1, EZR, WNT5A, ACOT1, SKIC2, NPTX2, DAD1, CLXN, CACNA1G, ZNF385D, SELENOT, TFAP4, DIO2, TIAL1, DSP, TSPAN8, GPX3, NDUFB2, RGS22, PTPMT1, CD248, WNK4, SH2B3, VPS37D, MGP, SCRG1, CYP4V2, ABCA3, NF2, FBXO36, CXCL12, ZCCHC8, SLC7A7, TSTD1, FBLN1, SOST, SNRPF, SKA3, LRP10, PRR5L, OLFML1, LAMA2, COX7A1, GBP1, IER3, RAB7B, TUBA4A, ITM2A, VWCE, TOMM5, NEURL2, NAV2, EHBP1, PRKRIP1, USP53, PTPRH, ITGA3, ART4, HIF1A, CHEK1, OSBPL9, CDCA3, RARRES1, ADRA2A, HOGA1, BGN, GCNA, TMT1A, NTRK3, ELMOD3, IDH3A, TCEA1, OGFRL1, DAPK3, MGAT1, SLC44A2, CDKN3, PDLIM4, AK2, KRT4, ZNF197, RHOB, ARHGAP26, PBK, LMO2, NXPH3, LGALSL, SLC13A3, ZNF736, ARHGDIA, SORT1, KRTAP1-3, KRTAP5-10, DBNDD2, BCL2L11, MGST3, ARL4D, TMEM233, PPM1D, SPCS3, CCP110, LSP1, AFP, CEND1, MYOM2, FBXO22, TRAP1, MMP12, COTL1, CCNB2, JMJD6, KLF10, ENTPD7, MSMO1, BMAL1, GPRC5A, DNER, YWHAE, GM2A, ARPC4, CATSPER2, RAC2, LIPA, IGF2, FADS1, KMT2E, HCLS1, PHYHD1, GPC6, NR3C1, ENAH, METTL21A, WDR62, ACTR3, NUSAP1, HSPB2, COLGALT2, GYS1, SSH1, MRPL50, PFKP, SNRNP35, PDIA5, LPCAT2, SIPA1L2, CCDC81, EBF1, MGST2, MIA3, SCRN1, DGAT2, CPXM2, CDON, EMP2, LRRFIP1, SPANXB1, XG, PRAG1, TRAF5, IRX3, PRPS1L1, OSBPL10, RAB23, VPS29, LRRC8A, OSCP1, HDAC4, CHRD, EPC2, SRGAP2, GLYAT, CPA1, GBP2, CHI3L1, GSC, ACTA2, KNL1, NPPB, SYBU, SHROOM3, PRRG1, TM7SF2, CPNE1, ITGA11, ACTBL2, ESPN, CLEC14A, ZNF318, SLC22A4, GRB14, CDA, JAM2, ARL8A, PTS, PCDH18, TWIST1, HOMER2, GFOD1, PCSK9, LLGL2, GOLGA6A, RAB39B, PTRH1, IDI1, SYNPO, ASPRV1, OGN, MYBL1, NBPF1, KLF2, CNN1, CCNB1, SLC25A4, RIMKLB, MPP4, MTUS1, CPQ, KIZ, RRAGC, PDZK1IP1, GOLGA6C, PERP, LYPD1, MEI1, ALS2, CFD, ABI3BP, RARRES2, SRPX, RBMY1B, AGTRAP, TRIM29, VHLL, ACOT11, SCG5, AADAC, RCC2, ACOT8, IL1RAPL1, TNFSF14, SERINC2, CD83, WFDC1, IQCJ-SCHIP1, PALLD, PRR13, CLEC18B, RAB28, AK4, DPF3, HIP1R, AKR1B15, CMTM7, COL13A1, PTHLH, COL6A3, TNIK, NR1D1, ARL9, ALG3, CRYAB, HAUS7, PLTP, TTC27, KRT34, STEAP1, TUBA1A, CD14, CPE, ZNF233, PHGDH, GLT8D2, YIPF2, TRNT1, CSPG4, ACTN1, GPM6B, KLHL30, MOV10L1, GALNT12, ASPA, PRKAR1B, THSD1, TNNT3, PELI1, COL6A6, COL4A1, ANKRD1, BHLHE41, PPP4R4, CHML, JDP2, KCNN4, PDZRN3, CNST, PRDM2, TMTC2, CAMK1D, KANK1, FNDC3A, GALNT2, INHBE, DET1, PODN, ALDOC, PTTG2, TUBB2A, EZH2, PRELID3B, PIM2, HSP90AB1, CHST2, KCTD20, TP53INP2, ADAM33, TRIM58, BAIAP2L1, KANK4, SREBF1, SFN, LMOD1, PTGFR, LIFR, ASPN, RIT2, AQP1, RNF214, FKBP9, SCD5, MDM2, FAHD1, ID2, MRPS17, ALPK1, FKBP2, CTPS1, RNF145, SLC20A1, AHR, CLGN, AADACL4, SLC41A2, PPP1R14A, TCF21, PCSK7, ENPP1, MYH2, RAB8B, MARVELD2, SPRYD3, CEP55, FCRLB, TTC39B, KDM4A, EFR3B, H2AJ, ACAT2, TFPI2, GCHFR, RMI2, GGH, PCK2, TMEM47, PHACTR2, TNRC6C, TCTN3, TNFSF10, RDH10, MYMK, ST6GAL1, RAB42, CDH4, CNIH3, HEG1, SOD2, SRF, GTF2IRD2, MPRIP, STX12, WNT2, PRC1, STATH, IL6ST, ING3, CARD9, SLC17A9, TMSB4X, MATN2, UAP1, HS1BP3, KCNG1, ABTB1, RPL23A, METTL4, KCTD9, KRT23, DNAJA4, YJU2B, OSTM1, FNDC1, MANSC1, CNOT1, CD24, EFHB, DPH5, SPC25, NEK11, SYNPO2L, MCM7, ZMYND15, TRPM3, NUTF2, SSPN, CCDC30, CLSTN2, HBEGF, ZWINT, SLC11A2, MYL9, LIN7A, TRPV2, NYNRIN, RASSF7, SGK1, BNC2, ADI1, KCNK2, RBM43, MYL6, CYTIP, NANOS1, COL21A1, CIB2, MTHFSD, ITGA4, EFNB2, CYB5R1, DPYD, CLN3, KIFC1, ACLY, CIRBP, APLN, TNFRSF14, PSTPIP1, F11R, GRK3, KITLG, FXR2, OMD, RGS2, HOMER1, LRRC8B, MPV17, TMEM79, CHST6, FGD6, LACTB, DHRS7, CNTNAP3, GET1, ERBB3, IDH2, RAD54B, SLC38A10, STC1, VIPR1, SETD7, IQGAP3, KALRN, LZTS2, INHBA, TBC1D3G, KIF1C, ASF1B, TCP10L, SNRPD1, RRP12, STMN2, EDA2R, H3C15, MRPL33, MVK, EEF1A2, NID2, FURIN, MELK, FCRLA, HLA-DPB1, ZCCHC12, FOXS1, MT1X, TUBGCP3, OGDHL, SYT15, FCN2, AXIN2, ZFP37, DCN, CALM1, SARM1, PLA2G4A, DPYSL4, HJURP, LTC4S, ZBTB40, CBLN2, FMO1, DPT, JUP, ERV3-1, SMPD1, ADH1A, OSR2, CCN4, KRTAP19-2, H2AX, BCAT2, RUNX1, UXT, EPB41L3, NBPF10, SYT1, MEX3C, TWIST2, GALNT7, VEGFD, STBD1, SULT1B1, LOXL4, PMCH, PLCL2, NTF3, KCTD8, CC2D1B, SMTN, SIDT2, DACT1, ZNF705G, C1R, PTPRB, MEIS2, HACD1, GPT2, RHOBTB1, AMBP, HS2ST1, ADM2, KLHDC7B, INF2, ECM2, COLEC12, PMAIP1, ATP5MF, GPRC5C, GYG2, POTEF, POTEE, F7, PIEZO1, MAP3K8, PKIA, KCNIP3, NOP53, SELENOP, TOM1L1, SOCS2, CORO1C, HSD17B10, SERTAD4, LARP6, SLC27A2, MYCT1, DOCK10, SMOC1, DKK1, PRDX1, TRIB2, ZNF251, ZNF615, TFPT, PARP4, SLPI, FEZ2, KBTBD11, RPSA, NBEAL1, RFPL4B, APC2, ANKRD37, ANTXR1, RASSF2, OXSR1, PNP, SHISA3, ALKBH6, GPR153, TVP23C-CDRT4, CDK5RAP2, ACSL5, CORO7, EEF1E1, MEX3B, FASN, APBA2, PIK3C2A, IRAK1, IGFL3, SGCD, ZNF177, TLE1, ANTXR2, SRSF6, MFAP4, THAP2, AP1S3, PIP5K1C, DHCR7, VIT, TACSTD2, ATF5, COL14A1, CDKN1A, RPLP0, FBXL7, DDIT4, CFH, TGFBR1, NIPAL1, CALB2, RPS6KA5, PFN1, ZYX, AMY1C, FSTL3, MEIG1, TMBIM4, CLK4, APOO, KLF5, AEBP1, GIN1, SAMD4A, CACNA1H, SNX9, RPS6KB1, CMTM6, ITGB2, ENTPD8, ARHGAP6, ELFN2, UACA, GUCA2B, TNC, COL4A4, HYDIN, MAOA, PLXNB3, ADAM12, TLN2, ATF1, RBP7, GTPBP2, UBASH3B, SLC8B1, TRIM7, KRT86, MMP10, ZNF117, YWHAZ, RPL22L1, PSMD3, RPRD1A, HYAL2, UBE2N, MMAA, MST1, TRIOBP, SLC2A6, ARHGDIB, SCARA5, GCNT1, IL32, RBX1, SLC20A2, NID1, TMPRSS2, LRP8, CGREF1, SULT1E1, GSTO2, SLC22A31, RUNX1T1, ENPP2, TMEM130, RASIP1, NDC80, FN1, SCN2A, CCL2, SAA4, RBM47, PTPRR, SORBS1, PATE2, MDK, H2BC14, DISC1, TXNDC17, CMTM1, SLC4A11, BEX1, CRABP1, IGF1, LNX1, RBM24, NRM, NMB, SSH2, CHAC1, PDIA4, ABCD3, PLPP7, TIMM17A, ELOVL3, PIWIL4, ZNF594, C1S, GALNT1, HMGCS1, TAF8, RGS7, MICALL1, TUBA1C, PHLDB3, TUBB, ZNF141, DAW1, RALA, ANP32E, CDHR2, RHBDL2, PTRH2, SCARB1, APOC1, DTWD1, LMNB1, AIF1L, DAG1, CDC45, SERPINB8, COX19, PDE7B, OLFML2B, ALDH1L2, LUZP2, ARHGAP9, NTRK2, MME, PLP2, PRPH2, TRIM37, PLAAT4, IHO1, RNFT2, LDOC1, IGBP1, ARHGEF2, TK1, CENPF, RAMP1, KRT7, RGL1, GRAMD2B, SH3PXD2B, ANXA8L1, MAP4, NSG1, CLTB, PTGS2, H4C8, TRAF3IP2, CYP51A1, CHPF, CDKN1B, GREM1, ITIH3, NTNG1, EN1, SLC39A4, CCDC107, SDCCAG8, KRT83, FBN1, PRRT2, AVEN, UBE2C, DDAH1, PRR11, KCNK6, CALM2, ACHE, NOP10, SLC14A1, GRM1, CHN2, PDLIM5, IFI27, KCNMA1, IGFBP7, APOL6, SCAMP2, EIF4E, GSN, IFITM1, CLCN4, TCEAL1, SLC17A5, CPZ, FKBP1A, HLA-A, LIPG, NTN1, SCAF11, FUCA1, SHMT1, ENTPD4, EFNB1, PCYT2, KLHL11, TSPAN13, RTN4R, CPNE3, SYT12, AP1B1, FDPS, SLC25A1, MSI2, SULF2, CFB, SPON2, GAL, ISL1, NRBF2, STK38L, RGS5, LAMB3, H2AC14, HHIP, AHNAK, PDE1A, ANKRD39, TMEM144, LAMP2, TRIB1, ARF3, PHB1, IL18, ABCA8, KLHL13, RCAN2, PTGES, SLC75A1, ORMDL2, MMP3, DOCK11, ZNF880, PON2, BOLA2B, GLB1L, BMP6, SLC25A33, CHRNB3, ADH1C, GXYLT2, LYPLA1, G6PC3, HSPB3, PDGFRA, POPDC3, SYNGR2, CDC42, DBNDD1, SAA2, RMI1, FBLIM1, PTPN3, GAS6, MMP24, TXNDC5, KBTBD13, ATP6V0E1, ISG20, TRIL, SAA1, ADAP1, RTL5, LYN, LRP1, DUSP26, TAS2R10, PXK, LRRC17, SPATA21, EHD4, DBNL, DUSP8, SEMA3D, IL20RB, HMSD, SEC14L2, GDNF, NPC2, ATP1B3, ZNF79, RNF17, ABCC5, PHLDB1, TRANK1, KIF20A, H1-1, PGBD3, MYO16, CCDC144A, VEGFA, POSTN, KIF23, GUK1, MYLK4, FKBP1B, GSTT2, SLC31A2, SLC2A1, HIGD1A, LRFN5, SLIT3, BCL7A, TCEAL2, DKK3, PNOC, KIF16B, CRELD1, E2F1, ANK3, NBPF15, WASF3, EPPK1, IRS1, CCNG1, RTL3, FRMD5, CD9, BCL2L13, LMO7, TRAPPC1, PTCRA, DIAPH3, LRRC34, YWHAG, H4C2, VASP, TRIP13, MTRR, CEBPG, FGL2, NBAS, PLEKHA4, RBM39, PITRM1, CD200, TGM1, FAIM2, SHCBP1, RECQL, B3GNT2, HYAL1, SMPDL3A, KIF2C, JPH3, TRIM16, ADAM23, RRAS, TM7SF3, ABCC3, ACOT7, PRR5, NFKBIA, SENP3, HIPK2, PSPH, ITSN1, COQ3, FLVCR1, B4GALT1, PJVK, GTSE1, ITPKA, CLK1, DBI, LRIG3, WDR46, COL12A1, TP53I11, ITGB5, LSAMP, PALM2AKAP2, STIM2, SLC19A1, HAPLN2, WSB2, RASGRP1, WDR86, DNALI1, EXPH5, CILP2, VCP, CXCL8, MT-CO2, NAB2, DUSP1, COLGALT1, GLIPR1, NOVA1, ICAM1, MSN, COL6A1, GNPTAB, FLYWCH1, KAT6B, TSPYL5, SECTM1, DMPK, AMT, CREBBP, CHIC2, HSD17B1, ARPC5, PENK, PFKFB3, MLLT11, AMOTL1, SQOR, TENM4, NT5E, GBA1, TMEM39A, THY1, MAP2K3, MYL2, WDFY1, CRABP2, NCKAP5, PLEC, RAB11A, ZC3H6, PALMD, DLGAP5, EEF1A1, CD163L1, PCDH10, ADAMTS10, PDCD7, BHLHE40, ATP1A2, DUSP3, SMOX, GBP4, ACVR2A, NTN4, LAMTOR5, RARB, CCL26, ANLN, PDLIM7, GINS2, POLH, PLSCR1, PTTG1, EIF3F, ZC3H11A, H4C1, MT1G, BLTP3A, ACTG2, NEDD9, HSBP1, CCDC14, NCAM2, FEN1, PPP1R14C, OR7E24, XPC, BDNF, TCEAL4, EPHB4, JKAMP, HCST, PEAR1, DLX2, SCN9A, PSME4, CARS2, AFDN, TAS2R1, OXR1, SLC2A8, EMCN, ZNF575, SERPINF1, ELANE, PITX1, GDF10, REEP2, ADAMTSL1, ADH1B, CDCA8, COMP, DDIT4L, HSPB8, IRAK3, ASPM, KLF12, ATP13A2, TUBE1, SFXN5, BRI3, CD59, GRIN3B, CENPH, LCE1E, IL18R1, AMD1, TGFB2, SERPINE1, CTSZ, BTN1A1, MYL12A, RASSF9, APP, RRP9, PKMYT1, ZNF691, CXCL6, ATOH8, DEPTOR, CDCP1, VAMP8, TGM2, LDB2, FOXP2, ATG4C, BCAP31, ARHGAP28, BMAL2, GADD45B, CEP57, DOK1, ENSA, NDRG4, TAGLN, SMAD1, BBC3, ID3, AKNA, IGDCC4, GCA, IL15, ACE2, SGCG, GPATCH4, B3GLCT, NEFL, ATP5F1E, RASL11B, WWC1, APH1B, DAB2, SEMA4F, KRT32, CCL3, TIA1, CGA, RIMBP3, EVC2, PPME1, TXLNB, LEPR, MYCL, FBLL1, MICOS10, TMEM191B, PRG4, NDUFA1, TPM1, GOLGA8A, CD58, FXYD1, GDF1, CRIP1, ALDH1B1, CPSF4, SLC16A3, GPRC5B, FPGS, PTPN22, ISOC1, CAV1, QPCT, CLDN11, PCGF5, IL4I1, SPOCD1, UCN, LETM2, TUBB8, PROCR, CYCS, EFHD1, HM13, GALNT15, SLC38A1, ZNF524, MEF2B, CDC25C, KRTAP1-5, TMEM14A, PHLDA2, LXN, COL4A2, LRRC49, DHRS3, ZNF783, CLIC4, AFF2, VAT1L, LPCAT3, KRT17, VCL, GCC2, RHBDF2, TRMT10B, IL1RN, CTNND1, SLC6A8, ZNF133, ACP5, PLCB2, HK1, AMIGO2, YWHAH, NAMPT, SPECC1L, PDGFD, ATP6V0C, RRM2B, DDX5, FGD4, BAMBI, LTBP1, PRICKLE1, SERPINA3, ZNF250, ZNF862, CSAD, CRACR2B, P2RX2, TRIB3, H2AC15, EDIL3, IL6, HSD11B1, PANK1, MMP23B, DISP1, CENPA, IRAG1, HSPB7, ANKRD52, UCP2, ZNF621, PIEZO2, PVR, PDLIM3, EEF2, PANX3, CCN5, IL4R, FUBP3, ATP13A3, PPP1R7, CORO2A, SSX4B, RGS4, SPATA7, ST8SIA1, UTP18, LRRC38, CAVIN4, GP1BB, ANO3, UGT1A8, ACSL4, HES4, ZFYVE21, PHEX, KRTAP10-9, ARSJ, IARS1, FOXM1, POLR2F, ITGA6, BST2, INO80C, COL4A3, MUTYH, TXN, DNASE1L1, KLHL28, RPA1, GAS7, NEURL1, NEMP2, NKX3-2, ZDHHC13, TIAM1, MAB21L2, RTP4, PLEKHA7, LRRC32, NIPSNAP3A, FLNA, CXCL1, COXFA4, COX7A2, LRRC3, GPI, CDH13, CKS2, SCARA3, HMOX1, NLRP1, TNXB, POTEM, RFTN1, CCNYL1, LRRD1, TMEM132A, ZNF436, CUX1, SMIM10, ZC3HAV1L, ADGRF5, IDS, ERCC2, SLC19A2, KCNE3, CKMT2, S1PR1, DCAF8L2, SRGN, BTBD7, CYP2S1, ZNF420, JPT1, SYT7, TMSB15A, SLC44A1, CSDC2, LOXL3, PIDD1, CSTA, BIRC5, ZNF789, SORCS3, PER2, MVD, PHF23, RPS2, CD68, PSMD12, MFSD2A, AURKA, CYP1B1, RBP1, ADGRG2, RBP4, CCK, STK26, CHADL, HFE, MPZL3, PPARG, PTER, WARS1, ZMYND8, OLFML2A, ELOVL1, CXCL2, ZNF850, RPL10L, TOR3A, PODXL, PRTFDC1, TMEM123, SETBP1, ACVRL1, CREB3L1, CHMP2B, POFUT2, CLEC3B, FGF13, CITED4, TBC1D3B, POMGNT1, PRG2, PDCD5, BORCS8, PTGDS, CFI, CA12, RIMS3, PLXNC1, ALDH8A1, S100A11, CXCR4, TBX19, IP6K2, NFIL3, MBP, NRG1, CENPM, SPESP1, ANO10, NAAA, TOMM34, POP1, SLC29A1, DDX17, MAPT, TENM2, CTSV, ISL2, TSPO2, PLEK2, TGFBR3, ZSWIM7, NFKBIB, DCBLD2, SIX4, SYNE2, ZKSCAN8, MRPL52, SNX32, MEOX2, SUSD2, CELA1, HTR2A, ACKR3, SRGAP2C, LSS, NFKBIZ, PLXND1, TROAP, H2BC18, DAPK2, CAP1, PRKCB, PKD2, ARSB, ASTN2, SLC25A13, CERS6, COLQ, RPL28, FADS3, FGF1, FRMD3, HPS1, TSNAXIP1, CLIC3, TCF7L2, BASP1, H4C4, DPY30, CAV3, CDCA7L, BTN3A1, ARPC3, COX16, OCIAD2, UBE3A, TNFAIP3, NGEF, NCALD, SIGLEC16, MTPN, PALM, ARHGAP20, DUSP2, FSD1, PF4V1, RPL29, ATP5MC1, LTF, CAPN1, TNNC1, IGFBP6, PAPPA, SHMT2, ERAP1, RIPK4, PLAC1, SHISA5, DCTN1, DHRS9, CENPW, SLC40A1, RHOU, ALOX5AP, SPAG5, ATOX1, SORCS2, LETM1, PLEKHO1, TUBA1B, ZNF3, SULF1, TMEM132E, TUBB6, HMMR, SSTR1, LDHA, COMTD1, PRSS36, TRA2B, CAMK2N1, CHN1, TIMM8A, SLC30A1
Column: 41467_2019_13139_MOESM4_ESM.xlsx-Figure_3a-GeneSymbol
Caption: study are available from the correspondingauthor upon reasonable request. The source data underlying Fig. **3a**  Source Data

Genes (57): CAV1, IRAK1, VIPR1, LDHA, PDGFRA, CFL1, SMAD1, ID2, CXCL8, FKBP1A, MMP3, RUNX1, BMP6, PTGIS, PFKFB3, LRP1, SOD2, DAPK2, ATG4C, IL6, CCL3, ACVRL1, NPPB, TNC, GREM1, CDKN1A, TGFBR1, CXCL12, PDGFRB, HDAC4, BMPR1A, SOCS2, TNFSF10, FKBP9, ID3, ICAM1, S100A4, KLF2, CCND1, IL1RN, PPARG, APLN, VEGFA, CDC25C, TGFBR2, HMOX1, ATG9A, DAG1, PDE1A, CCL2, HSPB7, IL1RAPL1, FKBP2, HIF1A, ENG, FKBP1B, NFKBIA
Column: 41467_2019_13139_MOESM4_ESM.xlsx-Figure_3b-GeneName; 41467_2019_13139_MOESM4_ESM.xlsx-Figure_S2-GeneName
Caption: study are available from the correspondingauthor upon reasonable request. The source data underlying Fig. **3a**  Source Data

Genes (5): CDK6, CDK4, MAP3K5, DAXX, TCEAL1
Column: 41467_2019_13139_MOESM4_ESM.xlsx-Figure_3e-Unnamed_1
Caption: study are available from the correspondingauthor upon reasonable request. The source data underlying Fig. **3a**  Source Data

Paper: PMC6858314
